Paper: PMC3362645
Gene lists read by software from the paper's tables and supplementary files (Rummagene). Names were converted to human gene symbols, whatever the organism studied; row order is not kept.

Column: pntd.0001666.s002.xls-Table_S1-Unnamed_4
Caption: with the most closely matching mammalian GSTs shows sequence identities averaging only approximately 28% (**Table S1**)  Amino acid identity comparisons of FhGST-S1 with GSTs from cytosolic classes across a variety of taxa. Amino acid sequence comparison of FhGST-S1 with other trematode GSTs clearly places FhGST-S1 into the Sigma class of GSTs, with identities averaging approximately 45%. Comparison with the most closely matching mammalian GSTs shows sequence identities averaging only approximately 28%. PTGD – Prostaglandin D synthase; Mic -Microsomal.(XLS)  Click here for additional data file
Genes (5): GSTA1, GSTM1, GSTM2, GSTM3, GSTP1
